Paper: PMC11335733
Gene lists read by software from the paper's tables and supplementary files (Rummagene). Names were converted to human gene symbols, whatever the organism studied; row order is not kept.

Column: DataSheet_1.pdf-1-Unnamed_4
Genes (16): BBS9, C12orf57, C2, C3, C4A, C5, C6, C7, C9, CD82, CKLF, PLAC8, POLR3F, POLR3G, SUPT20H, TBL1XR1

Column: Table_1.xlsx-Table_S77_BCR_ground-Unnamed_1; Table_1.xlsx-Table_S77_BCR_ground-Unnamed_8; Table_1.xlsx-Table_S77_BCR_ground-Unnamed_15
Genes (21): BBS9, C12orf57, C2, C3, C4A, C5, C6, C7, C9, CD82, CKLF, CNOT11, MIEN1, NUCLEOLIN, PLAC8, POLR3E, POLR3F, POLR3G, POLR3H, SUPT20H, TBL1XR1
